Paper: PMC11844349
Source: Rummagene, which extracts columns of genes from supplementary tables. Genes are given as human symbols even where the study used another organism, and not in the table's order.

Column: v1.xml-Table_1-Nearest_gene
Genes (25): ADAMTS17 ARHGEF12 ASPM BEND4 CDC45 DCUN1D4 DEFB130A GDF2 IGH LAMC3 NCALD NUBPL OR4A5 PREX2 PTPRR RNGTT SACS SDK1 SLC12A8 SLCO4A1 SSU72 TECTA TMEM132C UBE3A VAV1
